Paper: PMC6581865
Gene lists read by software from the paper's tables and supplementary files (Rummagene). Names were converted to human gene symbols, whatever the organism studied; row order is not kept.

Column: mBio.01224-19-st002.xlsx-TableS2_Antifungal_Genes-Supplemental_Table_S2_--_Antifungal_Immunity_Genes
Genes (108): SFTPD, CXCL1, SCARF1, IRAK1, TIRAP, FCGR1A, SOCS3, SYK, F2RL1, TLR7, IL25, STAT1, C5AR1, CD36, TLR8, ST3GAL5, IKBKB, CXCL11, NCF2, FCGR3A, CCL5, MALT1, TRAF6, CNTN1, CXCL9, CARD9, TLR3, C3, IL17A, CYBB, PTX3, CYBA, NFKBIA, CCR1, NFKB1, IL1B, IL18, CD207, PYCARD, CCL20, IL17F, IL10, IL12B, CCR2, RAC1, MYD88, CSF3, IL17RA, IL17B, TLR4, CCL2, ITGB2, CD40, MRC1, IL17RD, BCL10, IRAK4, MAPK14, CXCL10, IL17C, TLR2, IL1A, MAP3K7, CD5, NCF4, PTGS2, IL12A, CXCL8, NOD2, CASP1, ITGAM, TNF, FCN1, CLEC6A, TLR9, NOD1, NLRP3, JUN, IL6, COLEC12, IL2, C5AR2, NPTX1, IL17D, IL1R1, CASP8, CSF2, IL23A, RAF1, RAC2, LYN, CXCL2, CHIA, CD14, FOS, CCR5, CCL7, CLEC4D, NCF1, PTPN6, CLEC7A, CD209, MAPK8, F3, MBL2, IFNG, FCGR2A, CD83

Column: mBio.01224-19-st001.xlsx-TableS1_Candidate_Variants-Unnamed_6
Genes (20): CS, ANKRD52, CLEC6A, STARD9, C5AR1, ARHGAP22, NCF1, AFAP1L1, GTF2I, TIMELESS, IFT88, IL6, SDAD1, MVD, CD5, CNOT6, IKBKB, PPEF2, VPS37C, DDAH1

Column: mBio.01224-19-st001.xlsx-TableS1_Candidate_Variants-Unnamed_7
Genes (19): DDAH1, MVD, CS, TIMELESS, CLEC6A, ARHGAP22, STARD9, PPEF2, NCF1, C5AR1, CNOT6, AFAP1L1, VPS37C, CD5, SDAD1, IKBKB, IL6, ANKRD52, IFT88

Column: mBio.01224-19-st001.xlsx-TableS1_Candidate_Variants-Unnamed_20
Genes (16): CCL20, CXCL1, MAPK8, TLR4, CD5, IL23A, BCL10, CASP1, IKBKB, NCF1, IL17D, NCF4, CXCL9, FOS, IL6, IL17B

Column: mBio.01224-19-st001.xlsx-TableS1_Candidate_Variants-Unnamed_21
Genes (6): C5AR1, IL6, CD5, CLEC6A, IKBKB, NCF1
